Paper: PMC12023538 (part 3 of 3)
Gene lists read by software from the paper's tables and supplementary files (Rummagene). Names were converted to human gene symbols, whatever the organism studied; row order is not kept.

Column: 12974_2025_3433_MOESM13_ESM.xlsx-S21-Unnamed_14
Genes (447): LDLRAD4, FBXL22, NCOR2, INKA2, SNX24, ZNF438, STIL, CD5L, ZNF609, TMEM232, PSMB9, CYTH1, MAP2K1, IL17RA, CLIP2, ABCC4, EXOC6, TFDP2, CYTH3, UNC5B, MCOLN2, SAMD4A, DPP4, CLEC10A, ARMC9, SPSB1, LRRK2, SLC7A6OS, SULF2, TMCC3, SLC16A1, ELMO1, CYSLTR1, MDFIC, JAML, CCDC12, FOXN2, FMNL3, PDGFC, AGPAT4, PIK3CD, CACNB4, MPHOSPH9, C12orf75, YES1, TOP1, CDK17, CD14, IGF2BP2, P2RY12, PIK3C2A, GPHN, CTSB, MILR1, PCBP3, VKORC1L1, ACSL1, ZNF41, POLQ, DCSTAMP, XKR6, FTO, TMC8, IFNGR2, FAM20A, PIK3CG, RNF44, PLXNC1, SLC30A4, SWT1, NDUFB9, CMSS1, GNAI1, KCNMA1, PALD1, TPD52, CHST11, GPAT3, MGST3, IFI30, EML4, SLC2A9, LPXN, ELK3, SUSD6, SHISAL2A, DOCK3, MCF2L2, ADGRG5, RPS6KC1, MED12L, ADGRG1, CAMK1D, MACC1, FCHO2, CNTRL, MAPK8, SYT2, ANKRD13D, VASH1, RFC2, APLP2, PPP1R16B, CEP43, SP100, CCR6, LPL, LGALS12, FILIP1L, SGK1, LIPA, ASAP1, VAV1, PTK2, HEG1, FCRL4, LRP1, CSTB, APOC1, HERPUD1, SLC2A11, NUP160, TRIM13, FLNB, SEMA4C, SYTL3, IVNS1ABP, SFMBT2, NR1H2, RGS16, AKAP6, SENP6, ANTXR1, CSF2RA, GNG2, DMXL2, LPAR1, PHF14, RCL1, PKP4, PHF20, CLIP4, USP42, PSAP, ADAMTS10, ABCC6, TTK, FHIT, DAB2, PKIB, FCGBP, HIVEP3, FTH1, JAZF1, EIF2B3, FYB1, CTSL, KLF7, OPRM1, ANKRD44, CCAR2, OXCT1, ZBTB7C, STAU2, EMC10, CHSY3, ANKRD11, DENND3, ARHGAP15, HDAC9, RAI14, SATB2, ENOX1, CYBB, APBB1IP, CPED1, SLC2A3, PRKD2, RALGAPA2, PLA2G4A, ZNF791, COL24A1, FAF1, ATP8B1, FTL, MYO1D, CARD11, OGFRL1, SUCLG2, GMDS, RUNX2, ZNF490, TYK2, MDM2, ATP2B4, LMO7, UCK2, LRRK1, CHI3L1, NAV3, HIPK2, TJP1, PRKCB, TTC28, FAM20C, PLD1, SH3BP1, MEF2C, CBLB, EBPL, ACER3, IKZF1, MDM4, SAMHD1, TBXAS1, DYSF, PIP4K2A, ATP8B4, USP15, MERTK, CPVL, PIK3C2B, NPL, ITGAM, PLEKHO1, ELK4, PLCB1, MS4A4E, TRRAP, MS4A4A, DPYD, IL13RA1, SIPA1L1, PTPRJ, ATP10A, FN1, TADA1, ASAH1, CENPK, OPA3, ARHGAP45, SOCS6, HNMT, ZNF565, CHD9, SP140L, RNF125, CD9, ADGRE3, BNC2, BTG2, SLC12A8, SLC12A2, PARPBP, SH3BGRL3, TMEM131, TNF, VSIR, PREX1, VIM, SIGLEC5, PAK1, MEF2A, RABGAP1L, ZFP36L1, DGKD, CD84, FAM219B, FOXN3, COTL1, DHTKD1, RAP2B, ADGRE1, PPP1R12B, ELL2, MYO1E, POU2F2, ME1, PDE4B, OTULINL, CXCL8, SDC2, SLC7A8, STK17B, PILRB, ANK2, ALDH1A2, MSR1, SELENOP, SMURF1, CAMK2D, ANKRD55, MTSS1, LIMK2, APOE, VPS45, SAT1, SS18, NRP2, FCRL1, MOB3B, GOLPH3, DRAM1, FARP2, CPM, SRGAP3, ASH1L, SH2D3C, DACT3, C3, ATAD2B, GATAD2B, DNAAF9, RASAL3, PLXDC2, CEP83, DAPK1, SACK1D, LIN28B, XYLT1, RNF166, CRYBG1, TBC1D1, COL26A1, DOCK4, SLC38A6, LYZ, SYCP2L, LRRC8C, IRAK2, SLC11A1, FCHSD2, CMTM1, PHTF2, GAREM1, CTNND1, RUNX3, CLMN, IPCEF1, KDM2A, NCF1, FABP5, CCDC97, AFDN, ABCA1, NIBAN1, BRD7, RHOH, DOCK8, CPEB3, NAA25, KIF21B, SEMA4D, CCND1, STARD9, CX3CR1, MYO6, SPDYE2, MCTP1, SP110, DNM2, CEP128, SCARB2, TES, SSPN, COA1, CYP27A1, TLR10, NRP1, MITF, LRP12, NFAT5, VASP, INSL6, FUT8, PLA2G7, GLYATL1, MBNL1, CEACAM1, PRPF40B, PLAC8, STK17A, SULT1C2, CD101, HIP1, IL7R, NAIP, CIITA, SP140, TIMP3, TSC22D1, EVA1A, ARB2A, FNDC3B, DOK3, GPNMB, FRMD4B, TNIK, DLEU7, IL12RB1, MUSK, TMEM117, SPECC1, RPS27L, IGF1, RPS6KA3, PSD3, AP1S2, NBEAL2, RASSF8, PIP5K1A, PUM2, IGF2BP1, DAPK2, CD74, HLA-DPB1, GPX7, AHCYL2, ADCY7, SAMD12, PPARG, TNS3, COA7, CTTNBP2, CD36, STX6, ECM2, NXN, EMCN, CDC42SE2, CKLF, ITPR2, CDCP1, UPF2, MGAT5, TNRC18, TCF4, DGKH, CD68, TUT4, UST, TBC1D22A, TPRG1, ARHGAP10, MS4A6A, PRKCA, DPF3

Column: 12974_2025_3433_MOESM13_ESM.xlsx-S23-Supplementary_Table_23_LR_pairs
Genes (798): POMZP3, CCL7, CD5L, CEACAM5, LAMC3, DKK4, TNFSF14, SDK2, HAS2, IGSF11, ITM2B, PAPLN, UXS1, MDK, CCL25, AGRN, COL15A1, IL7, LIN7A, VEGFC, KLKB1, DRAXIN, PTPRK, VSIG10, ANGPTL2, LTB, FBN1, SLIT3, COL6A6, F8, ALOX5AP, C5, CD226, SPN, CCL4L2, S100A8, KL, BMP2, ARMH4, DSCAM, OMG, ZP3, THBS2, NPW, PCDH15, CXCL12, BMP8B, NID2, NPPC, NODAL, ITGA4, ANXA2, COL9A1, WNT7A, MSN, TNFSF4, LAMB1, TCTN1, CCL1, SEMA5B, COL6A5, ADAM12, POSTN, HLA-C, IL15, NID1, GDF15, RBP4, COL4A1, HMGB1, LGALS3BP, CADM1, COL9A3, FGF2, EFNA4, CCL17, IL23A, MMP15, CD14, SERPING1, SDC4, S100A10, LRRTM3, PZP, STX1A, JAG1, JAM3, COL17A1, CLEC11A, UCN, CAMP, WNT5B, TNN, EBI3, CMTM8, OCLN, HLA-DQA1, MPIG6B, PDGFD, SLAMF7, SIGLEC14, SLITRK4, WNT10B, COL22A1, SEMA6C, FLRT1, WNT5A, F12, COPA, LEAP2, LRCH4, PDPN, WNT2B, SEMA4G, WIF1, IL19, SIGLEC9, CD1D, ADAM21, ADGRE5, AMH, EPCAM, IGFBP7, NECTIN2, GUCY2D, TNC, GDF7, GHRL, PDGFA, COL5A3, MST1, F2, CCL4, CADM2, CDH4, LIN7C, NPB, FGFRL1, SEMA4D, NLGN4Y, SCGB1A1, PCDHA9, LRIG2, INSL3, ITGB2, GDF9, OPCML, LIPC, SHBG, THBS4, PCDHA12, AIMP1, PSEN1, CTSD, CD274, MFNG, TGFBI, THBS1, EGF, RAET1G, GREM1, GAS6, PSAP, LVRN, AGT, CADM3, PRSS3, IL1A, ANGPT2, HLA-B, ENHO, TMPRSS6, PCDHGB6, FSTL5, CORT, F10, CEACAM21, SIGLEC6, LIPH, CP, NECTIN1, CD80, GLG1, ENG, LRPAP1, FLRT3, EFNA2, MIF, IL17B, IGSF3, HAS1, APOC1, GDF3, CD70, APP, PLAU, FGF14, ADAM9, PCDHA10, TIMP3, HAPLN1, CCL20, IGSF21, ICOSLG, CLEC2L, LAMC1, RSPO4, PROC, COL26A1, NRXN3, DKK3, CALM1, WNT3, LAMC2, HLA-DQB1, ENPP1, AHSG, LTA, LRFN4, ST6GAL1, HJV, FGF13, CLCF1, NTM, NTS, COL6A2, NMU, EPHA4, DCHS1, ANPEP, LAMA3, FCRL6, DLL3, CNTN5, NPY, NECTIN4, MPDZ, GAL, CD40, NRXN2, S100A12, GDF11, NRTN, KIRREL3, IGF1, CFH, LAMB3, VSIR, LYZ, ANGPT4, BMP8A, MADCAM1, SLC6A8, ARF1, TGFB2, OLFM2, NLGN2, MXRA8, ADAM28, CD34, CRHR2, IFITM1, IL18BP, LGALS3, COL11A1, CCN1, CXCL13, PODXL, HLA-A, DKK2, TIMD4, CFAP54, C1QA, GP1BA, HHIPL2, CRTAM, CD22, BACE2, NPNT, ADAM17, TNFSF13, RELN, GDF10, SPON2, ALCAM, ST14, SEMA6B, DMP1, GRN, ICAM3, MPZ, ACP4, EDN1, PCDHA1, ENTPD1, CD160, DSC2, LAMA1, FLRT2, COL5A1, NRG2, TG, NELL2, IL1B, CD7, TIGIT, NPFF, FGF11, CNTN4, CKLF, NOG, PSPN, TGOLN2, PMCH, CCL3L1, COL21A1, SELE, HLA-DRB5, CD52, SARAF, IGFBPL1, SPINK1, HLA-DRA, ANGPTL6, COL4A6, PODXL2, CRH, ADAM2, ROBO1, CEACAM1, COL2A1, CXADR, IAPP, IGFL3, CD99, COL13A1, SEMA5A, MMP12, MATN1, TGFB3, TPH1, CADM4, APOO, HLA-DMA, ACE2, FLT3LG, NTN1, FURIN, MMP7, SIGLEC7, WNT7B, FAP, ICAM5, MCAM, FN1, CNTN2, IL5, NPHS1, GPI, HSP90B1, CDH1, COL4A5, EFNB1, NTF3, FBLN1, SIGLEC15, TNXB, GNAS, PTPRZ1, CD47, ABCA1, OSTN, COL4A3, ANGPTL4, CD24, MMP9, IL32, COL11A2, CLMP, CTHRC1, LAMA2, LFNG, ACE, BMP7, TAC4, ADAM29, LAMA4, GAST, GGT1, NRG1, VWF, SIGLEC5, COL4A2, EFNB3, CD9, APOC4, KIAA0319L, CNTN3, IFNK, MPZL3, NMB, HLA-DOA, NXPH1, EDA, CSF1, CCN2, SEMA3C, SEMA4F, HSPG2, COL8A1, MEGF10, BTLA, PDGFC, VEGFD, MIA, PLTP, COL18A1, CLDN2, TGFA, COMP, IBSP, EDIL3, TGM2, COL6A3, RARRES2, CDHR2, LSAMP, FGF7, CCL3, ADCYAP1, TCN2, MFAP2, COLQ, LEFTY2, PDGFB, COL6A1, FAM3D, EZR, COL4A4, LRP1B, BTNL8, RET, FGF18, TAC1, NECTIN3, SIGLEC1, SEMA3B, COL12A1, LRRC4B, SEMA3F, SEMA7A, IMPG2, NUCB2, CD55, LTBP1, TSPAN33, PRRG4, CD82, CIB1, NETO2, GDF5, PAM, TNFSF15, SEMA6D, EFNA1, CD28, NLGN3, NRG4, HLA-E, C1QB, GPC3, AMELX, COL5A2, FGF9, BGN, HLA-DRB1, NFASC, NTNG1, PRNP, FGF1, ITGB1, TSPAN3, ANOS1, LRFN5, SAA1, NMS, TNR, LRRC4C, LRRN1, OGN, FGF22, IL34, PGLYRP1, RPS19, SEMA4B, SEMA3A, TNFSF13B, CXCL16, HLA-DQA2, CXCL8, PYY, SPON1, MYEOV, PROS1, INHBB, LPL, MMP26, S100A4, DLK2, SNX14, MXRA5, PF4V1, CDCP1, CD96, COL16A1, NTN4, NLGN1, KITLG, HP, C3, ADAM23, RTN4, PIP, TNFSF8, MICA, LILRB4, IL10, NRP1, CCN6, NAMPT, NCAM1, PTGFRN, LILRA6, SEMA4C, NPPA, EFEMP2, SELPLG, VSTM1, IL1RN, COL14A1, CALM3, FAT4, CXCL17, TRAF2, CCL2, ADAM10, LY86, CD59, IL20, SFTPD, PCSK9, NEGR1, CALM2, MUC4, FGF12, MMP2, PLB1, CXCL14, CD38, PLXNA1, CNTN1, CDH9, CLDN11, MFAP3L, HBEGF, ANGPTL7, LGALS9, LIF, VCAM1, ICAM1, CD300A, SEMA4A, NRXN1, B2M, S100B, PDCD1LG2, ZNRF3, NRG3, CD6, F5, DLL1, VGF, ITGA9, CALR, VCAN, ADAM15, SERPINE2, COL10A1, COL8A2, VEGFB, ZDHHC5, SYT1, CD58, AANAT, ASIP, CD300C, ITGAM, TNFRSF14, SPP1, IL21, COL9A2, TNFSF10, IFNW1, RECK, FGF8, SHISA4, CXCL1, ITGAL, LIN7B, CNMD, TF, SPINT1, SCUBE2, PLXNA2, EFNA5, CDH13, CDH2, JAM2, CDH3, BMP1, PVR, TNF, TIMP2, IGFBP3, TSPAN5, NDP, FGL1, PLG, FBLN2, DSCAML1, LRRN2, HLA-F, ATP1B1, PTPRM, CHL1, QRFP, SLIT1, ANGPTL1, SELP, CNTN6, CD300LF, EMC1, RGMA, COL27A1, CHAD, LGALS1, SLITRK3, APOE, CX3CL1, BCAN, WNT3A, CLU, PIGA, A2M, FAM3C, CPAMD8, SERPINF1, ADM, GPC6, JAG2, JAML, DUSP18, IL27, NLGN4X, EFNB2, SIGLEC12, IL24, MMP16, CLEC2B, ELFN1, EFNA3, APOC2, LAMA5, TRH, IGFBP4, CD44, EFEMP1, COL1A2, SIRPA, SDC2, VEGFA, CDH6, CALCB, FGF23, GCG, ANG, BDNF, F11R, GNRH1, LEFTY1, FGF3, BMP6, SFRP1, RARRES1, IFNB1, PLAT, CLDN1, PRG4, TIMP1, BACE1, SIRPB2, CCL22, INSL5, MELTF, LRRTM2, HLA-DQB2, IL18, TYROBP, PTN, CD72, ADGRB1, MUC1, LRRC4, CEL, LAMB2, ILDR2, PLEKHO2, IL16, CRLF1, PATJ, PTDSS1, MFGE8, PTPRC, CD244, TNFSF12, MMP25, HLA-DOB, MMP14, MICB, CLEC2D, TNFSF9, CXCL2, SORL1, CORIN, NTNG2, EREG, SLITRK5, TGFB1, CTF1, SELL, MMP13, CD320, DSC3, CCL5, THY1, GSTP1, LILRB2, HPX, PLA2G10, NEO1, CXCL5, LRIG1, ADAMTS3, SLIT2, ANGPT1, ECM1, KIRREL1, CCN3, SEMA3E, LY9, COL24A1, DSPP, FCGR3B, BOC, FNDC5, SERPINE1, PGF, DLK1, ALKAL2, SERPINA1, SFRP2, INHBA, HLA-DMB, ICAM2, COL28A1, IL33, HEBP1, CCL8, CEACAM4, NCAN, ANGPTL3, COL1A1, LRFN1, ANXA1, CXCL6, L1CAM, LTBP3, HGF, SPARC, IGSF10, COL7A1, PECAM1, IL17C, HLA-DPB1, S100A9, SEMA6A, CXCL3, TFPI

Column: 12974_2025_3433_MOESM13_ESM.xlsx-S23-Unnamed_3
Genes (753): GALR1, GIPR, IGF2R, IGSF11, TNFRSF17, CFB, SCARB1, CD74, NRXN1, SDC1, APOA1, KCNJ10, CD82, GREM2, UNC5A, FURIN, NTRK3, TIGIT, FAS, ITGB2, MUSK, C19orf38, MMP9, MRC2, EGFR, ALCAM, LRPAP1, JAM2, CD63, SPACA6, CD27, GPC4, KIAA0319L, VSTM2B, PCDHGB2, PTPRF, LILRA1, L1CAM, LRRC4, APCDD1, GRM7, LAIR1, ACVR2B, ADAMTS4, TNFRSF12A, F7, VCAM1, PVR, LILRB3, RHBDL2, AGER, ITGB1, ITGB5, SMO, HTR2A, CDH10, NECTIN1, IL1RAPL1, UNC5D, SORL1, LGR5, EPHB6, EVC2, PDE1B, CD226, F2R, MYLK2, MPZ, GHRHR, NRP1, CNTN2, SELE, ADAM10, RPSA, ITGA8, NAALAD2, CDH5, NPR3, TMEM167A, MADCAM1, EDNRA, F8, SPN, ADRB2, MERTK, LPAR1, ICAM1, ADAMTS1, ADORA2A, CLDN2, NLGN4Y, IL18R1, VSIG10L, MMP14, EPHA3, CCR10, CXCR4, NPY2R, NPY5R, NECTIN3, LRP5, LIFR, TLR4, TSPAN15, PRSS55, ADGRL4, CCR1, ADAM15, CCR3, CHRNB3, MST1R, HTR6, CD274, TNFRSF10B, NT5E, ACVR1B, ACVR2A, MEGF10, KLKB1, MILR1, ERBB4, CCR4, DCBLD2, PCSK4, TNFRSF4, CX3CR1, NPR1, KCND2, TNFRSF19, UNC5C, PECAM1, AGTR1, PLXNB2, CHRNA7, RXFP1, MCHR1, SLC1A5, TRPV2, GRPR, FZD8, TRHR, PLXND1, DRD4, CELSR1, LVRN, EDAR, TPO, CD44, SGCG, MC4R, CD33, IL20RB, PTPRS, LRCH4, CD79A, IL1RAP, ITGAD, PLXDC1, CADM2, CEACAM19, SIGLEC15, TMED5, EDNRB, NLGN3, ADCY6, F5, CDH7, DSG3, MCAM, P2RX7, PTCH2, IL17RE, CLDN11, VLDLR, IL15RA, MPIG6B, CNTFR, F11R, PSEN1, NRCAM, ITGA2, TNFRSF21, PCDHGB6, CACNA1E, FCRL4, F2RL1, CFAP54, LGR6, ITGA1, TSPAN14, NTRK2, FXYD6, PLAU, BMPR1A, ACVR1C, LRRTM2, CDON, VIPR2, GPR35, TREM1, LILRB1, GHSR, TSPAN1, CD160, MSN, SCN1B, GPR37, MGRN1, ITGA11, RYK, CD4, BDKRB2, ST14, OSCAR, BTN3A1, GPR39, DSG2, ADCY1, ABCA1, TACR3, IL7R, CD80, NFASC, ACVR1, ADGRE2, KLRG1, GPRC6A, NRXN3, PROCR, TMEM216, ADAM17, GP1BA, SIGLEC7, LRP1, NRSN1, C5AR1, LRRN3, CNTNAP1, ADCY9, ITGAE, CLDN4, CACHD1, CXCR6, CD38, VSIR, TYRO3, PDE1C, SELPLG, STX1A, NPR2, LDLR, EPHA6, TNFRSF1A, ILDR2, ROBO3, IGSF5, ADORA2B, ATRN, BCAM, KREMEN2, FZD4, F10, CD68, CLEC1B, MC1R, NTNG2, CD8A, CADM3, PTPRK, MCHR2, AXL, FZD6, ERBB2, PTH1R, SDK2, SLC6A12, OCLN, NECTIN2, KDR, LRP2, NOTCH2, PLD2, PTPRD, KREMEN1, ERAP1, FGFR2, JAM3, VTCN1, C1R, SELP, NCAM2, EPHB1, DDR2, CLEC4A, CD5, GRM5, MDGA1, CD96, PCDHGA7, EPHB4, PTPRJ, SEMA4D, CRHR2, TREM2, PTGFRN, PVRIG, TLR2, TSPAN10, NCAM1, EPHA1, CSPG4, NGFR, ITGB4, HLA-DRB1, TNFRSF14, SLC40A1, SCN1A, LPAR2, IL27RA, CSF1R, CSF2RA, PDE1A, RNF43, LAMP2, FPR1, LRP12, PDGFRA, PLGRKT, S1PR1, ADGRG5, GRIN2A, BACE1, TSPAN13, DAG1, EPHB3, CD99, PCDHAC1, ADCY2, CD151, PCDHGC3, GLP2R, ADGRE5, CAMK2A, FGFRL1, CD86, CXCR3, PTPRZ1, TMEM132A, SCTR, CD72, F3, BTN3A3, EPCAM, IFNGR1, CDH11, JAML, ADAM19, NOTCH3, EPHA2, FZD3, CD163, CEACAM1, EPHB2, TGFBR1, TMC2, UNC5B, ADCY8, F12, KIT, ROBO2, CD40LG, CLEC2D, LRP8, CNTNAP2, KCNA3, GLG1, CDH2, THBD, PCDHGC5, TAP1, STRA6, NTRK1, IL1R1, KLRG2, ILDR1, CFTR, SELL, FZD1, CHL1, IL17RB, IL12RB2, ITGAV, PCDHGA8, GFRA1, ERBB3, EPHA4, GP1BB, NOTCH4, IL6R, IL1RAPL2, TACR1, IL2RA, STX3, TCTN2, RTN4R, THSD7A, PLAT, ORAI2, LMBR1L, GPC1, TGFBR2, FLT4, CNR1, CD37, RET, STAB1, FLT1, DCC, PTPRB, CACNA1C, SLAMF7, TNFRSF1B, ASGR2, TFRC, CD180, ITGA6, IL2RB, LPAR4, NTNG1, PCDHGA9, FGFR3, PCDHGB5, GPR19, OPCML, IFNAR1, ITGA3, NRP2, HAS2, TMC1, FZD9, PROC, P2RY14, ITGA4, LAG3, LAMP1, HCST, TMIGD3, EZR, HJV, LILRA6, ACKR1, AMIGO2, ACKR3, GPR37L1, RECK, IGFLR1, HTR4, KCNH1, IGDCC4, IL12RB1, LRP4, PCDHGA11, PDGFRB, TIE1, PTPRG, ADGRG3, LHCGR, RAMP2, PLXNA2, MFAP3L, VIPR1, GFRA2, APLP1, TLR1, ECE1, REN, TNFRSF10C, EPHA7, EPHA5, CACNA1B, SCN5A, PTGER3, LILRB5, ADAM9, IL5RA, PLA2R1, ITGA10, FZD7, SCN8A, ITGA5, CCBE1, FZD5, NPY1R, JMJD6, FPR3, PRTG, PTK7, PLAUR, IGSF8, AMFR, ADCY5, SIRPA, SCN10A, SCN3A, ADORA1, SCN9A, GRM1, KIRREL1, PLXNA4, LILRA5, IGF1R, ITGA9, ITGB3, CR1, BTN3A2, SDC4, PCDHGA6, PLSCR4, CMKLR2, PCDHGA12, LRP6, CD276, ROBO4, SIGLEC9, IL10RB, CLDN1, ADGRG1, DPP4, TFR2, ASGR1, NMBR, CD36, S1PR2, GP6, DDR1, IL1R2, CD53, PODXL, MPZL2, NLGN2, TMEM123, SCN2A, INSR, GRIN2D, TRPC6, GPR75, CALCR, CMKLR1, C3AR1, TNFRSF9, MAP4K2, FAP, GUCY2D, FLRT3, PIGR, CD9, GLRA2, CACNA1D, QRFPR, FLT3, GCGR, AQP1, ITGA7, NTM, TSPAN33, PTPRC, TMEM53, DCHS1, ROR1, LAT, IL6ST, C5AR2, SSTR2, DYSF, NPTN, TAP2, LRRTM4, CDH4, SCARF1, SCN4A, KCNJ4, SV2B, BMPR1B, MRC1, SEMA6A, ACKR4, KLRB1, SORT1, TNFRSF11B, IL21R, PLXDC2, CD55, SIGLEC10, COL13A1, FAT4, BMPR2, TNFRSF11A, LRFN5, PTPRO, TNFRSF10D, PILRA, CD22, RXFP2, TSPAN5, PILRB, FCGRT, SORCS1, MTNR1A, PLXNC1, PLXNB3, APP, ADAMTS13, HTR2B, IL10RA, PLXNB1, CLDN3, LGR4, ITGAL, AQP5, TGFBR3, TMEM67, SDC3, GRIN2B, ALK, THY1, CALCRL, LRRC4C, PTPRT, SDC2, IGSF9B, PCDHGB7, SLC37A1, CADM1, IL4R, ANXA2, NLGN1, NETO2, ATP1A3, APLP2, TRHDE, TEK, IGSF21, HTR2C, CADM4, PCDHGA1, TMPRSS6, TNFRSF25, LCTL, BOC, SCN11A, DSCAM, CD47, SLC9A1, ITGAM, CD81, ITGAX, SV2A, NEGR1, CCR6, KLK3, PTCH1, FZD2, NRXN2, ISLR2, CXADR, CRHR1, CD320, NPFFR2, ENG, HMMR, NECTIN4, TNFRSF8, ITGA2B, NMUR2, CEACAM8, IL17RA, SV2C, CD46, NCSTN, ITGB8, MTNR1B, CDH1, AQP9, CCKBR, FGFR1, SLC4A11, LTBR, EDA2R, NOTCH1, MET, MPZL3, PCDHGA10, GNAS, CNTN1, CCR9, CD200, ALOX5, MUC1, HAVCR2, CD247, ADCYAP1R1, TSHR, PCDHGA2, CDH3, BAMBI, CXCR5, F2RL2, GLP1R, ICAM3, ROR2, PTPRM, TYROBP, VSIG8, IL23R, PCDHGA5, LINGO1, ADAM12, LPL, TIMD4, CRLF1, TMEM59L, KCND1, MYLK, ROBO1, GRIN2C, PLXNA3, TRAF2, GNRHR, PRLR, PLXNA1, GPR84, PTGIR, RAMP1, RGMB, HTR7, IFNAR2, LILRB2, TNFRSF10A, TSPAN17, SIGLEC1, TNFRSF6B, MMP2, CEACAM6, TCTN3, NEO1, NPFFR1, CNTN5, P2RY6, KLRD1, PCDHB7, VSIG4, DSG4, ADAM2

Column: 12974_2025_3433_MOESM13_ESM.xlsx-S23-Unnamed_8
Genes (816): ADAMTS3, LAMC2, CX3CL1, TNC, LRRC4, STX1A, ANGPTL7, LRRN2, EBI3, RECK, TAC4, CD6, NTNG1, LPL, FGF14, NPPC, COL6A1, CADM3, TIMP3, SNX14, PCDHA12, LAMA5, C3, TIMP1, GAL, COL22A1, COL16A1, RELN, OLFM2, VEGFC, RARRES2, SERPINA1, TNR, SIGLEC5, S100A12, IL1RN, NPB, TIMP2, ADCYAP1, SEMA3B, FGL1, IL17C, VSIG10, SIRPB2, IL7, MST1, NRXN2, HAS2, CCL17, LTA, FNDC5, CDH13, CFH, PTPRC, CCL7, NETO2, PRRG4, IGSF11, SIGLEC14, TNFSF15, ARMH4, CEL, CORIN, CD14, FURIN, LGALS3, VCAN, SIGLEC7, EFNB1, NRG2, L1CAM, IGSF21, IL34, F2, GRN, IGFL3, ACE2, FAM3D, PCDHA1, DKK4, TAC1, LY9, PAM, BMP6, IL32, VSIR, HPX, SPINK1, PRNP, HLA-DOA, RARRES1, HLA-DQB1, PVR, TGFB3, ADAM10, CXCL8, PSPN, RSPO4, RPS19, SLITRK3, KIRREL1, VGF, OSTN, TNFSF8, ATP1B1, HLA-DPB1, POSTN, ICOSLG, NRTN, AMH, SEMA5A, LAMB3, FGF23, SHBG, ADGRB1, CXCL16, ALOX5AP, ANGPT4, LAMA3, CD40, TIMD4, CLU, CLMP, NLGN4Y, NXPH1, CD96, HJV, LAMC1, SEMA4A, SIRPA, VEGFD, CD24, PTPRZ1, IL5, MIF, MMP2, CD160, TSPAN5, PSEN1, IGFBP7, SIGLEC1, LIN7C, NPFF, LGALS3BP, CLEC11A, IMPG2, NEGR1, COL24A1, COL27A1, SLAMF7, COL9A1, CALM1, CD80, COL5A1, CLDN1, IL27, SLITRK5, COL1A2, TGFBI, BGN, ILDR2, ZBED8L, CD52, CCL3L1, MMP25, NMU, HLA-DQA1, MATN1, NECTIN1, CADM2, LYZ, FAM3C, SEMA4D, LFNG, CD28, MYEOV, CDH2, CD59, SIGLEC15, SERPING1, PSAP, HLA-DRB1, FGF8, FBLN1, ENPP1, MEGF10, AGT, MMP13, HLA-DOB, LYPD6, DRAXIN, MSN, CD1D, ACP4, TNFSF14, DSCAM, CXCL17, NTF3, PLAU, GREM1, CDH6, ANGPTL3, PTPRK, FGF1, ADAM21, EFNA4, TNFRSF14, RBP4, CNMD, EMC1, LTBP3, INHBB, CADM1, LTBP1, DSC3, EGF, MICB, VWF, CNTN6, NLGN2, FBN1, PAPLN, ITGB1, CALM2, CCL4L2, APOE, MXRA8, TPH1, IGFBP4, HLA-E, WNT2B, GDF10, SEMA4B, FGF22, SERPINE2, LILRB2, TNFSF13B, ITGAM, NTN4, ALKAL2, ENTPD1, LRIG1, PLXNA1, NLGN4X, ENG, IL18BP, CCL20, LRP1B, HHIPL2, EFNA3, CDH4, GP1BA, CCL3, ST14, SFTPD, CXADR, CRLF1, CD86, FLRT3, FAP, COL5A2, AMELX, CTF1, DLL3, LIPC, FLT3LG, SPN, EFEMP1, JAG2, MMP26, CALM3, IGSF10, VEGFB, CD22, GDF5, CD9, CNTN4, F11R, PRSS3, GJB2, ZNRF3, DLK1, CCL22, ABCA1, CMTM8, CLCF1, AIMP1, RET, PCSK9, TNFSF12, PLXNA2, MANSC1, SIGLEC9, TYROBP, SEMA3A, NMB, COL9A3, ANGPTL4, NLGN3, HLA-DQB2, CEACAM4, CP, MIA, LGALS1, WNT7B, CCN2, TNFSF10, PTGS2, GPC3, APP, CFAP54, LAMA1, BMP7, BMP8A, SIGLEC12, SCGB1A1, FLRT1, ITM2B, NRG1, ADAM2, SERPINF1, DUSP18, LIN7B, COL18A1, CXCL12, ITGB2, IAPP, IL18, TCTN3, PYY, KIAA0319L, FAT4, PODXL, TIGIT, IGSF3, NFASC, FGF18, F10, F5, ITGAL, ADAM28, ADAM12, ANGPTL2, S100B, COL13A1, DKK3, IFITM1, SHISA4, OMG, FGF3, VCAM1, NCAN, HLA-DRB5, COL17A1, CD34, LIPH, SCUBE2, PDGFC, ADAM29, CXCL1, CD300A, COL6A3, WNT7A, SEMA4G, LRPAP1, NEO1, TMPRSS6, MPZ, APOC1, SDC2, DLK2, NELL2, SARAF, CALCB, COL5A3, ITGA4, NCAM1, SDC4, BTNL8, TGFB2, EDIL3, CRH, NOG, LRFN1, CSF1, LILRB4, NTN1, APOO, LAMB2, WNT5A, GAS6, LRCH4, WNT3, EZR, LY86, SELE, WIF1, ANGPT1, JAM3, CRTAM, CEACAM21, ZP3, PTPRM, CDH1, SELP, TNFSF13, MELTF, COMP, IL1B, ELFN1, IL10, FSTL5, COL4A1, TRAF2, LRRC4B, ANGPTL6, SLC6A8, CD7, DCHS1, COL4A3, COL4A2, KIRREL3, CD55, CXCL14, CCL25, ANXA1, NCR3LG1, PIP, SFRP2, INHBA, EREG, CEACAM5, COL21A1, GNAS, TNN, SIGLEC6, C1QB, WNT10B, CLDN16, SLIT2, CD44, LEFTY2, NT5E, CIB1, MFGE8, CD38, NRXN3, FGF11, CFP, HLA-B, MFAP3L, KL, THY1, CNTN2, SDK2, ICAM5, GHRL, CCL1, NECTIN4, HLA-DMB, DKK2, GDF15, UCN, SEMA6A, INSL3, LRFN4, PLTP, IL17B, PCDHGB6, DLL1, EFNB3, LRFN5, CKLF, PROS1, NPPA, COL10A1, GDF3, ANGPTL1, JAM2, MUC1, LILRA6, PROC, ICAM1, PDGFB, CXCL2, PTDSS1, CLDN11, EDN1, HMGB1, CD274, NUCB2, MICA, PCDHA10, SEMA4F, EFNA5, CNTN1, EPCAM, BACE2, CCN1, CD320, PLEKHO2, ANOS1, WBP1, SEMA6B, SLAMF6, BMP8B, NPW, MCAM, AANAT, FGF13, APOC2, COPA, HEBP1, KLKB1, HLA-DMA, ICAM2, CD72, SFRP1, HLA-F, VEGFA, SERPINE1, PLA2G10, PLG, ACE, JAG1, CD226, ADAM23, PROK2, EPHA4, CD300LF, THBS4, F12, COL4A5, COL6A5, TCN2, IL19, TGFB1, PMCH, COL15A1, TNXB, GDF7, GPI, COL6A2, COL4A4, COL11A2, EFNA1, NPHS1, CD200, CNTN5, MPZL3, GAST, IFNW1, CTHRC1, IL16, GCG, TNFSF4, S100A10, LRFN3, FGFRL1, EFNA2, IFNK, MMP15, CCL5, GPC6, FGF12, GNRH1, CD58, THBS1, HLA-DRA, SORL1, MPDZ, MFAP2, SPP1, WNT5B, CHAD, BACE1, CALR, LRRC4C, NDP, CDH9, CORT, MPIG6B, AGRN, SEMA6D, TF, TSPAN33, CD300C, LAMB1, CCL4, FCGR3B, ADM, CD99, SEMA3C, CXCL13, CAMP, CLEC2D, EFNB2, MMP12, FLRT2, LAMA4, COL28A1, C5, TFPI, NRP1, CCN3, FN1, TRH, PRG4, IL21, BMP1, TNFSF9, IL33, PODXL2, LSAMP, PTN, SELPLG, TG, LEFTY1, DSG2, SEMA7A, FGF9, SPARC, CNTN3, THBS2, OPCML, NTM, EDA, ADAM15, SPON2, JAML, CLDN2, ITGA9, SEMA5B, MMP7, CD82, HP, VSTM1, QRFP, S100A4, SAA1, CD47, LAMA2, PECAM1, ECM1, LAMC3, ST6GAL1, COL12A1, PLB1, LRRTM2, SEMA3F, FGF7, IGF1, MMRN2, MMP9, LIF, CADM4, NID2, CPAMD8, IGFBP3, GDF9, PLAT, NAMPT, CXCL3, CD244, LTB, HAS1, COLQ, MMP16, POMZP3, IL15, MXRA5, GGT1, HLA-DQA2, CXCL6, TCTN1, PCDH15, IL1A, BMP2, NRG3, CTSD, ANXA2, CDH3, CCL2, PDGFD, COL8A2, MUC4, SLIT1, HSPG2, COL26A1, HSP90B1, HGF, HBEGF, CEACAM1, SPINT1, LAIR2, NID1, ROBO1, FGF2, LIN7A, OGN, NTS, MLN, ZDHHC5, SLIT3, DSPP, NLGN1, GAD1, BCAN, NPY, MFNG, LAYN, COL9A2, KITLG, CCN6, PIGA, LGALS9, CDHR2, FBLN2, PTGFRN, ARF1, COL1A1, DSCAML1, PGLYRP1, GDF11, IL24, DSC2, SEMA3E, RGMA, CLEC2B, TGM2, FCRL6, OCLN, SEMA6C, LRIG2, NODAL, CDCP1, NPNT, MMP14, SYT1, F8, HAPLN1, HLA-A, EFEMP2, HLA-C, TGFA, ALCAM, COL2A1, S100A9, ANG, CCL8, CD70, SELL, COL4A6, ADAM17, GUCY2D, COL14A1, IBSP, PDGFA, NRG4, S100A8, GLG1, PZP, AHSG, ADGRE5, RAET1G, COL7A1, ANTXR1, APOC4, BOC, WNT3A, COL8A1, NRXN1, B2M, TNF, IL20, RTN4, PDCD1LG2, IGFBPL1, LRRN1, ENHO, ADAM9, DMP1, COL11A1, INSL5, ICAM3, MADCAM1, TSPAN3, SEMA4C, PCDHA9, A2M, SLITRK4, CLEC2L, NECTIN2, ANGPT2, NMS, NTNG2, MDK, BTLA, BDNF, EGFL8, COL6A6, CHL1, ASIP, C1QA, TGOLN2, CXCL5, CLUL1, CD5L, SPON1, IL23A, NECTIN3, ANPEP, IFNB1, PGF, CRHR2, GSTP1

Column: 12974_2025_3433_MOESM13_ESM.xlsx-S23-Unnamed_11
Genes (817): SIGLEC7, F2RL2, PTPRG, SELE, CLDN2, PDE1A, PTCH2, ADCY2, KLRC3, DSG4, FGFRL1, CFAP54, APLP1, PLVAP, PTPRM, CADM2, VSIR, CACNA1D, ITGB7, GPR37, ITGAL, KLRG1, ITGAE, ACKR5, ADGRG5, APP, TMEM132A, CDH11, PLXNA1, SELPLG, JMJD6, CDH4, IGSF5, CD8A, IGFLR1, ADGRG1, ACVR1B, IL6R, MILR1, ITGB4, TSPAN17, ACVR2B, ASGR1, CADM4, NTRK1, RAMP2, CD36, BTN3A3, PLXNB1, TNFRSF11A, FLT3, CRLF1, MFAP3L, APOA1, EPHA7, CRHR1, ACVR1C, LGR4, IL1RAPL1, PLA2R1, CD82, TSPAN33, STX3, IL2RB, UNC5A, ROR2, ORAI2, LHCGR, CD33, GRM1, MGRN1, LVRN, MADCAM1, CLEC4A, HAVCR2, PCDHGA1, PLXNB3, EPOR, PTCH1, NLGN4Y, LRCH4, TRAF2, TSPAN1, ADCY8, HTR1E, PTPRO, CCBE1, TSHR, IFNGR1, NPFFR2, GLP2R, TNFRSF21, FCRL1, GREM2, EPHA6, STAB1, CNTFR, FGFR4, NPFFR1, IL27RA, ADCY5, PCDHGC3, DCBLD2, GJB6, ITGB6, ITGAM, CD68, CD81, TNFRSF10D, LY6G6F, CEACAM19, TMC2, VSIG4, ROR1, CDH2, MPZ, FAP, NTSR1, PLXNA4, FZD2, LPAR4, CD44, CLEC2L, EDA2R, MCHR1, IL12RB1, PTH1R, MEGF10, TSPAN13, NMUR2, SLC40A1, HAS2, CXCR5, SCN5A, VTCN1, NRXN3, ADGRG3, KIT, KLRC2, FZD6, AGTR1, NOTCH2, ITGB2, LGR5, PTGDR, LPAR1, EPHB6, CATSPER1, NRCAM, C5AR2, PRLHR, TRHR, CCR8, HTR5A, DSG3, SELP, CDON, PTPRS, KLRB1, GLG1, TNFRSF14, IGSF11, BTN3A1, DSG1, TIGIT, PCDHGA8, CDH10, TSPAN5, DSC1, KDR, STRA6, PTPRF, NECTIN3, TLR4, ALK, ADAMTS13, SELL, PCDHB7, PTK7, KCNJ10, RTN4R, HJV, CR2, NPTN, ACVR2A, ACVR1, CD63, CEACAM1, F3, CD151, GPR39, ADGRE2, SCN8A, SDK2, MTNR1B, SIGLEC1, TNFRSF17, GUCY2D, ADORA1, SMO, ITGA8, EGFR, CD320, GPRC6A, FAT4, IL4R, PTPRB, IGSF8, ITGAX, ADAM15, ERAP1, LAG3, ROBO1, CFC1, NT5E, SCN2B, ADCY9, ERBB2, CAMK2A, MYLK2, CD27, ITGA5, TNFRSF10B, BAMBI, NTSR2, GP1BB, RECK, SCN10A, PCDHGB4, PLD2, PCDHGA2, TNFRSF1A, CLDN5, NEO1, GPC4, VSTM2B, LRP5, IL6ST, LIFR, UNC5B, TRHDE, CD47, SIGLEC9, VCAM1, FZD8, KCND2, OCLN, LRP1, PLGRKT, NETO2, TRPV5, ADAM17, ITGB5, ICAM3, NOTCH4, TPO, ADCY6, LILRA1, HTR1D, LMBR1L, KCNH1, GPR37L1, CADM3, NTNG2, CMKLR1, AMIGO2, OPCML, UNC5C, KIRREL1, LPL, BMPR1B, MMP9, BDKRB2, LAMP2, GRM4, IL1R1, ADCY1, NCR3, PLXNC1, LILRB3, NPR3, AMFR, ITGA3, ADGRA2, PROKR1, PLXDC2, PSEN1, CLDN3, MDGA1, PCDHGA9, EPHA1, ROBO3, SIGLEC15, COL13A1, AQP9, NEGR1, IL20RB, CD99, PLXNA3, TMEM216, NCR1, DDR2, TMEM167A, BOC, FCGRT, ACKR2, VLDLR, GCGR, ACKR3, HLA-DRB1, NTRK2, EPHB3, ADAM10, EPHB1, CD200R1L, DCC, SV2C, PCDHGA12, L1CAM, ITGA11, CD93, LGR6, PTPRK, HTR2B, MRC1, GPR55, SEMA4D, SCARF1, DSG2, GP1BA, STX1A, TLR1, SORL1, CXADR, IL1RAP, PRSS55, PCDHGB1, HTR6, FXYD6, GPR75, CACNA1B, CSF1R, GHRHR, EPHA4, SDC1, ITGA2B, TNFRSF1B, GRIN2A, CD40, RYK, DDR1, CXCR4, GPR19, FLT4, DRD4, FZD4, PLXNA2, MC4R, ACKR1, EPHA8, ILDR2, JAML, NRP2, IL10RA, IL18R1, CALCR, LILRA6, RAMP1, CD80, MPZL3, TREM2, PCDHGB2, CCR6, LILRA5, NMBR, ENG, SSTR3, ICAM1, MPIG6B, PODXL, EPHB2, ST14, SCN2A, PDGFRB, SLC9A1, F11R, TAP2, TGFBR2, PILRA, CD46, NRXN2, CEACAM8, PIGR, NPR2, ADGRL4, TACR2, SPACA6, CELSR1, ROBO4, PLAU, LRP12, S1PR2, CMKLR2, PDE1C, NTNG1, GRM5, SLC37A1, IGSF9B, MCAM, PROC, P2RX7, LRRC4, NOTCH1, EZR, NPY1R, PDE1B, TLR9, CLDN7, TNFRSF25, LILRB5, IL22RA1, CLDN11, FZD1, GPR151, GFRA1, LINGO1, TMEM67, FLRT3, IL21R, KCND1, PROCR, GNAS, MRC2, SORT1, CD40LG, GPR35, PROKR2, TCTN2, CNR1, ECE1, HTR1F, MAP4K2, F8, IGF1R, ADGRE5, HMMR, RXFP1, JAM2, THSD7A, LTK, ADRA2A, FZD3, IL5RA, C3AR1, PEAR1, TIE1, REN, CFTR, CFB, ITGAV, TSPAN14, PTPRZ1, GFRAL, IL15RA, ITGA6, ITGAD, EDNRA, KCNJ15, CCR1, TYRO3, NCAM2, SIRPA, HAVCR1, SORCS1, FLT1, IL20RA, PCDHGA10, IL2RA, TMED5, PCDHAC1, TNFRSF4, PTGIR, TNFRSF8, ISLR2, PRTG, TRPV2, IL17RA, PTPRD, KIAA0319L, SV2B, CD300E, SLC1A5, EDAR, FGFR2, TNFRSF11B, CCKBR, CHL1, TMEM123, ERBB4, SPN, TGFBR3, AQP5, MUC1, SIGLEC10, KLKB1, NAALAD2, CD4, PVR, GLRA2, TNFRSF9, LRFN5, TNFRSF10A, TMC1, HTR7, TCTN3, ROBO2, CLEC2D, ASGR2, BCAM, TMPRSS6, IL7R, IL12RB2, JAM3, PTGER3, TLR2, SDC3, SCN4A, TACR3, PLAT, F10, ADAM9, NRXN1, CSF2RA, PRLR, SCARB1, SCN9A, HTR2A, TMEM81, KREMEN2, APCDD1, MPL, DPP4, RHBDL2, ULBP3, C1R, PTPRT, SEMA6A, PCDHGB6, PCDHGA11, LAIR1, LTBR, P2RY6, NLGN3, NCAM1, CALCRL, GFRA3, CD79A, NECTIN1, ACVRL1, ITGA1, VIPR2, CD53, CXCR2, F5, MMP13, FPR1, CACNA1E, NLGN2, CD160, MUSK, DSCAM, EDNRB, MLNR, ADAMTS4, GLP1R, TACR1, NRSN1, PTGDR2, IL17RB, CACHD1, CD6, CDH5, CNTN5, ANXA2, PTGFRN, CX3CR1, FAS, KLRD1, CD38, SGCG, GRPR, FZD7, NLGN1, BTN3A2, IL23R, SSTR2, TSPAN15, NCSTN, CCR10, CNTN1, MMP14, IL17RE, CD300C, ITGB1, LRP6, PDGFRA, MC1R, TREM1, ITGA9, NOTCH3, CDH7, MRGPRX3, ALOX5, DCHS1, CD96, ADAMTS1, FPR3, FZD5, CD163, CHRNB3, ITGA4, CD226, CDH3, KCNA3, KLRK1, KLRC1, LRP8, CCR3, ITGA7, CACNA1C, TSPAN10, CD86, SCN1A, SLAMF7, PTPRJ, CLDN19, CSF3R, CD5, GFRA2, MERTK, SDC4, LRRTM4, GNRHR, INSR, KLRG2, LRPAP1, PVRIG, CSPG4, FGFR1, SCN3A, TNFRSF19, LPAR2, SIGLEC14, LRP4, CD74, NTRK3, LAT, AGER, IGDCC4, AQP1, DYSF, AXL, GRIN2C, PTPRC, CD72, TRPC6, IFNAR2, QRFPR, CD274, ADCYAP1R1, GPC1, NPY5R, LRRC4C, CCKAR, CD180, TNFRSF12A, LAMP1, IGF2R, GP6, EPCAM, ICOS, CD1A, C5AR1, S1PR1, PCSK4, TFRC, SCN11A, HCST, RXFP4, UNC5D, CD9, CNTNAP2, EPHA5, CLDN4, RXFP2, MET, CD276, EPHA3, PLSCR4, LRRN3, PLXNB2, CNTNAP1, PLXND1, F12, FZD9, BACE1, LRP2, NRP1, SCN1B, RNF43, TMEM59L, TNFRSF6B, CD28, F2RL1, CRHR2, RET, IFNAR1, NTM, CD200R1, FXYD1, MST1R, ADRB2, CR1, CADM1, NECTIN2, ADAM12, TYROBP, PLAUR, CHRNA7, MYLK, ATRN, PCDHGC4, PLXDC1, ADORA2A, CD247, ERBB3, THY1, TFR2, PECAM1, LILRB2, GALR1, ADAM19, F2R, RPSA, TAP1, IL10RB, TMIGD3, GRM7, SLC6A12, SV2A, MTNR1A, ATP1A3, DAG1, FCAR, BTLA, EVC2, SCTR, GRIN2D, IL1R2, IL1RAPL2, OSCAR, TIMD4, ILDR1, HTR4, RGMB, CD37, ITGB8, GPR84, EPHB4, LDLR, MC2R, NFASC, TMEM53, ALCAM, NMUR1, ITGA10, MMP2, FURIN, NPR1, EPHA2, TREML2, FGFR3, CNTN2, PCDHGA6, CD55, CTLA4, ITGA2, F11, GRIN2B, LRRTM2, ACKR4, APLP2, GIPR, BMPR1A, THBD, PILRB, ABCA1, LCTL, C19orf38, TEK, SLC4A11, EPHA10, CD200, MSN, SDC2, PCDHGA5, FFAR2, KREMEN1, BMPR2, IGSF21, TGFBR1, P2RY14, HTR2C, ITGB3, VIPR1, CDH1, ADORA2B
